Paper: PMC5785860 (part 4 of 4)
Gene lists read by software from the paper's tables and supplementary files (Rummagene). Names were converted to human gene symbols, whatever the organism studied; row order is not kept.

Column: 12014_2018_9180_MOESM2_ESM.xlsx-Tamborero_Drivers-Gene_Symbol; 12014_2018_9180_MOESM2_ESM.xlsx-Tamborero_Drivers-All_Tamborero_Drivers
Genes (432): AARS1 AARS2 ABCB1 ABL1 ACTB ACTG1 ACVR1B ACVR2A ADAM10 ADCY1 ADORA2A AFDN AHCTF1 AHCYL2 AHDC1 AHNAK AHNAK2 AJUBA AK9 AKAP9 AKT1 AMPH ANAPC1 ANKRD11 ANKRD12 ANKRD6 ANXA6 APAF1 APC AR ARAF ARHGAP32 ARHGAP35 ARHGEF6 ARID1A ARID2 ARID5B ASPM ASXL1 ATF7IP ATG13 ATM ATR ATRX AXIN2 B2M BAP1 BARD1 BAZ1B BAZ2A BCL9L BCLAF1 BCOR BLM BLTP1 BLTP3B BRAF BRCA1 BRCA2 BUB1B CAD CARM1 CASP8 CAST CBFB CCAR1 CCND1 CDC73 CDH1 CDK12 CDKN1A CDKN1B CDKN2A CDKN2C CEBPA CEP170 CFH CHD3 CHD4 CHD7 CHD8 CHEK2 CIC CLIP1 CLTC CLTCL1 CNOT1 CNOT12 CNOT3 COBLL1 COL18A1 CREB1 CRTC1 CRTC3 CSDE1 CTCF CTNNB1 CTNND1 CTTN CUL1 CUL3 CUX1 CYC1 CYLD DAB2IP DCP1B DDX3X DDX5 DHX9 DICER1 DIDO1 DIS3L2 DMD DNM3 DNMT3A DOCK2 DOCK4 DOT1L DST EEF1A1 EGFR EIF4A2 ELF3 EP300 EPB41L3 EPHA3 EPHB6 EPPK1 ERBB2 ERBB4 ERBIN ERCC2 ESR1 EWSR1 EZH2 FANCA FBN2 FBXO11 FBXW7 FCHO2 FES FGFR2 FGFR3 FLNA FLT3 FN1 FOSL2 FOXA1 FOXA2 G3BP1 GAB3 GATA3 GDI1 GIGYF2 GNAI1 GNAS GNL3L GOLGA5 GOT2 GPHN GPS2 GRIN3A GTF2H1 H1-2 H2BC5 H3-5 HERC1 HGF HLA-A HLA-B HMGXB4 HRAS HSP90AB1 HSPA8 HUWE1 IARS2 ICE1 IDH1 IDH2 IK ING1 INPP4A INTS1 IRS2 ITGA6 JAK2 JMJD1C KALRN KDM5C KDM6A KDM6B KEAP1 KIF20B KIFC3 KIT KMT2A KMT2C KRAS LCP1 LEPR LIFR LPP LRRK2 LTBP1 LUC7L2 LUM LYN LZTR1 MACF1 MAP1A MAP1B MAP2K4 MAP3K1 MAP3K3 MAP3K4 MAP4 MAPK8IP1 MARCKSL1 MAST2 MATK MAX MCM7 MDC1 MDN1 MECOM MED12 MED13 MED17 MEF2A MEGF6 METTL14 MGA MICAL1 MKI67 MLLT10 MLLT3 MME MMP2 MN1 MSN MST1 MTM1 MTOR MYB MYCBP2 MYH9 MYO1D NAA15 NAV1 NAV3 NBEA NBPF10 NCOA3 NCOA4 NCOR1 NCOR2 NEB NEDD4L NEK1 NEK8 NF1 NFE2L2 NIBAN2 NIN NIPBL NLRP3 NMT2 NONO NOTCH1 NPM1 NR1H2 NR4A2 NRAS NSD1 NSD2 NSD3 NUMA1 NUP214 NUP93 NUP98 P4HB PABPC1 PABPC4 PBRM1 PCBP1 PCM1 PDGFRA PDS5A PHF6 PHLDA1 PIK3CA PIK3CB PIK3CG PIK3R1 PIP5K1A PLCG1 PLEC POLE POTEF PPFIA4 PPP2R1A PRDM2 PRKAR1A PRKCD PRPF8 PRRC2A PRX PSEN1 PSMD11 PSME3 PTEN PTPN11 PTPN13 PWP1 QKI RAB11FIP5 RAC1 RAD21 RAG1 RALGAPA1 RANBP2 RANBP3 RANGAP1 RASA1 RB1 RBFOX2 RBM10 RBMX RHEB RHOA RIF1 RNF111 RNF213 RNF43 RPGR RPL22 RPL5 RPP38 RPSA2 RSRC1 RUNX1 RXRA SEC23B SETD2 SETX SF3B1 SGK1 SH3PXD2A SIN3A SLC25A10 SLC3A2 SMAD2 SMAD4 SMARCA4 SMARCAD1 SMC1A SMC3 SMC4 SMCHD1 SMYD4 SOS1 SOX17 SOX9 SPATA6 SPEG SPEN SPOP SPTAN1 SRCAP SRRM2 SSX2IP STAG2 STAT3 STIP1 STK11 SUZ12 SVIL SYNE1 TAF1 TANC2 TBL1XR1 TBX3 TCF12 TCF7 TCF7L2 TET2 TFDP1 TGFBR2 TGIF1 TGOLN2 TICAM1 TJP2 TLR4 TNFRSF10C TNPO1 TOM1 TOP3A TP53 TP53BP1 TPM1 TPR TRIM7 TRIO TRIP11 TSC2 TTK TUBA1A TXNIP U2AF1 UBE2Z UBE4A USP28 USP9X UTP14A VEZT VHL WRN WT1 ZEB2 ZFHX3 ZFP36L1 ZFP36L2 ZMYM2 ZMYM4 ZMYND8 ZNF132 ZNF300 ZNF451 ZNF703 ZNF814 ZNF844 ZNF91

Column: 12014_2018_9180_MOESM2_ESM.xlsx-Tamborero_Drivers-23Jun2015_HGNC_Symbol
Genes (433): AARS1 AARS2 ABCB1 ABL1 ACTB ACTG1 ACVR1B ACVR2A ADAM10 ADCY1 ADORA2A AFDN AHCTF1 AHCYL2 AHDC1 AHNAK AHNAK2 AJUBA AK9 AKAP9 AKT1 AMPH ANAPC1 ANKRD11 ANKRD12 ANKRD6 ANXA6 APAF1 APC AR ARAF ARHGAP32 ARHGAP35 ARHGEF6 ARID1A ARID2 ARID5B ASPM ASXL1 ATF7IP ATG13 ATM ATR ATRX AXIN2 B2M BAP1 BARD1 BAZ1B BAZ2A BCL9L BCLAF1 BCOR BLM BLTP1 BLTP3B BRAF BRCA1 BRCA2 BUB1B CAD CARM1 CASP8 CAST CBFB CCAR1 CCND1 CDC73 CDH1 CDK12 CDKN1A CDKN1B CDKN2A CDKN2C CEBPA CEP170 CFH CHD3 CHD4 CHD7 CHD8 CHEK2 CIC CLIP1 CLTC CLTCL1 CNOT1 CNOT12 CNOT3 COBLL1 COL18A1 CREB1 CRTC1 CRTC3 CSDE1 CTCF CTNNB1 CTNND1 CTTN CUL1 CUL3 CUX1 CYC1 CYLD DAB2IP DCP1B DDX3X DDX5 DHX9 DICER1 DIDO1 DIS3L2 DMD DNM3 DNMT3A DOCK2 DOCK4 DOT1L DST EEF1A1 EGFR EIF4A2 ELF3 EP300 EPB41L3 EPHA3 EPHB6 EPPK1 ERBB2 ERBB4 ERBIN ERCC2 ESR1 EWSR1 EZH2 FANCA FBN2 FBXO11 FBXW7 FCHO2 FES FGFR2 FGFR3 FLNA FLT3 FN1 FOSL2 FOXA1 FOXA2 G3BP1 GAB3 GATA3 GDI1 GIGYF2 GNAI1 GNAS GNL3L GOLGA5 GOT2 GPHN GPS2 GRIN3A GTF2H1 H1-2 H2BC5 H3-5 HERC1 HGF HLA-A HLA-B HMGXB4 HRAS HSP90AB1 HSPA8 HUWE1 IARS2 ICE1 IDH1 IDH2 IK ING1 INPP4A INTS1 IRS2 ITGA6 JAK2 JMJD1C KALRN KDM5C KDM6A KDM6B KEAP1 KIF20B KIFC3 KIT KMT2A KMT2C KMT2D KRAS LCP1 LEPR LIFR LPP LRRK2 LTBP1 LUC7L2 LUM LYN LZTR1 MACF1 MAP1A MAP1B MAP2K4 MAP3K1 MAP3K3 MAP3K4 MAP4 MAPK8IP1 MARCKSL1 MAST2 MATK MAX MCM7 MDC1 MDN1 MECOM MED12 MED13 MED17 MEF2A MEGF6 METTL14 MGA MICAL1 MKI67 MLLT10 MLLT3 MME MMP2 MN1 MSN MST1 MTM1 MTOR MYB MYCBP2 MYH9 MYO1D NAA15 NAV1 NAV3 NBEA NBPF10 NCOA3 NCOA4 NCOR1 NCOR2 NEB NEDD4L NEK1 NEK8 NF1 NFE2L2 NIBAN2 NIN NIPBL NLRP3 NMT2 NONO NOTCH1 NPM1 NR1H2 NR4A2 NRAS NSD1 NSD2 NSD3 NUMA1 NUP214 NUP93 NUP98 P4HB PABPC1 PABPC4 PBRM1 PCBP1 PCM1 PDGFRA PDS5A PHF6 PHLDA1 PIK3CA PIK3CB PIK3CG PIK3R1 PIP5K1A PLCG1 PLEC POLE POTEF PPFIA4 PPP2R1A PRDM2 PRKAR1A PRKCD PRPF8 PRRC2A PRX PSEN1 PSMD11 PSME3 PTEN PTPN11 PTPN13 PWP1 QKI RAB11FIP5 RAC1 RAD21 RAG1 RALGAPA1 RANBP2 RANBP3 RANGAP1 RASA1 RB1 RBFOX2 RBM10 RBMX RHEB RHOA RIF1 RNF111 RNF213 RNF43 RPGR RPL22 RPL5 RPP38 RPSA2 RSRC1 RUNX1 RXRA SEC23B SETD2 SETX SF3B1 SGK1 SH3PXD2A SIN3A SLC25A10 SLC3A2 SMAD2 SMAD4 SMARCA4 SMARCAD1 SMC1A SMC3 SMC4 SMCHD1 SMYD4 SOS1 SOX17 SOX9 SPATA6 SPEG SPEN SPOP SPTAN1 SRCAP SRRM2 SSX2IP STAG2 STAT3 STIP1 STK11 SUZ12 SVIL SYNE1 TAF1 TANC2 TBL1XR1 TBX3 TCF12 TCF7 TCF7L2 TET2 TFDP1 TGFBR2 TGIF1 TGOLN2 TICAM1 TJP2 TLR4 TNFRSF10C TNPO1 TOM1 TOP3A TP53 TP53BP1 TPM1 TPR TRIM7 TRIO TRIP11 TSC2 TTK TUBA1A TXNIP U2AF1 UBE2Z UBE4A USP28 USP9X UTP14A VEZT VHL WRN WT1 ZEB2 ZFHX3 ZFP36L1 ZFP36L2 ZMYM2 ZMYM4 ZMYND8 ZNF132 ZNF300 ZNF451 ZNF703 ZNF814 ZNF844 ZNF91

Column: 12014_2018_9180_MOESM2_ESM.xlsx-VanAllen_TARGET_Broad_Genes-Van_Allen_paper_Cancer_Genes
Genes (120): ABL1 AKT1 AKT2 AKT3 ALK APC AR ARAF ASXL1 ATM ATR AURKA BAP1 BCL2 BRAF BRCA1 BRCA2 BRD2 BRD3 BRD4 CCND1 CCND2 CCND3 CCNE1 CDH1 CDK4 CDK6 CDKN1A CDKN1B CDKN2A CDKN2B CEBPA CREBBP CRKL CTNNB1 DDR2 DNMT3A EGFR EPHA3 EPHA5 ERBB2 ERBB3 ERBB4 ERG ESR1 ETV1 ETV4 ETV5 ETV6 EWSR1 EZH2 FBXW7 FGFR1 FGFR2 FGFR3 FLT3 GNA11 GNAQ GNAS HRAS IDH1 IDH2 IGF1R JAK2 JAK3 KDR KIT KMT2A KRAS MAP2K1 MAP2K2 MAP2K4 MCL1 MDM2 MDM4 MEN1 MET MITF MLH1 MPL MSH2 MSH6 MTOR MYC NF1 NF2 NFKBIA NKX2-1 NOTCH1 NOTCH2 NPM1 NRAS NTRK3 PDGFRA PDGFRB PIK3CA PIK3R1 PTCH1 PTEN RAF1 RARA RB1 RET ROS1 RUNX1 SMAD2 SMAD4 SMARCA4 SMARCB1 SMO STK11 SYK TET2 TMPRSS2 TP53 TSC1 TSC2 VHL WT1 XPO1

Column: 12014_2018_9180_MOESM2_ESM.xlsx-VanAllen_TARGET_Broad_Genes-TARGET_database_Broad_Cancer_Genes
Genes (134): ABL1 AKT1 AKT2 AKT3 ALK APC AR ARAF ASXL1 ATM ATR AURKA BAP1 BCL2 BRAF BRCA1 BRCA2 BRD2 BRD3 BRD4 CCND1 CCND2 CCND3 CCNE1 CDH1 CDK12 CDK4 CDK6 CDKN1A CDKN1B CDKN2A CDKN2B CEBPA CREBBP CRKL CTNNB1 DDR2 DNMT3A EGFR EPHA3 ERBB2 ERBB3 ERBB4 ERCC2 ERG ERRFI1 ESR1 ETV1 ETV4 ETV5 ETV6 EWSR1 EZH2 FBXW7 FGFR1 FGFR2 FGFR3 FLCN FLT3 GNA11 GNAQ GNAS HRAS IDH1 IDH2 IGF1R JAK2 JAK3 KDR KIT KMT2A KRAS MAP2K1 MAP2K2 MAP2K4 MAP3K1 MAPK1 MAPK3 MCL1 MDM2 MDM4 MED12 MEN1 MET MITF MLH1 MPL MSH2 MSH6 MTOR MYC MYD88 NF1 NF2 NFKBIA NKX2-1 NOTCH1 NOTCH2 NPM1 NRAS NTRK3 PDGFRA PDGFRB PIK3CA PIK3CB PIK3R1 PTCH1 PTEN RAB35 RAF1 RARA RB1 RET RHEB RNF43 ROS1 RSPO2 RUNX1 SMAD2 SMAD4 SMARCA4 SMARCB1 SMO STK11 SYK TET2 TMPRSS2 TP53 TSC1 TSC2 VHL WT1 XPO1 ZNRF3

Column: 12014_2018_9180_MOESM2_ESM.xlsx-VanAllen_TARGET_Broad_Genes-23Jun2015_HGNC_Symbol
Genes (135): ABL1 AKT1 AKT2 AKT3 ALK APC AR ARAF ASXL1 ATM ATR AURKA BAP1 BCL2 BRAF BRCA1 BRCA2 BRD2 BRD3 BRD4 CCND1 CCND2 CCND3 CCNE1 CDH1 CDK12 CDK4 CDK6 CDKN1A CDKN1B CDKN2A CDKN2B CEBPA CREBBP CRKL CTNNB1 DDR2 DNMT3A EGFR EPHA3 ERBB2 ERBB3 ERBB4 ERCC2 ERG ERRFI1 ESR1 ETV1 ETV4 ETV5 ETV6 EWSR1 EZH2 FBXW7 FGFR1 FGFR2 FGFR3 FLCN FLT3 GNA11 GNAQ GNAS HRAS IDH1 IDH2 IGF1R JAK2 JAK3 KDR KIT KMT2A KRAS MAP2K1 MAP2K2 MAP2K4 MAP3K1 MAPK1 MAPK3 MCL1 MDM2 MDM4 MED12 MEN1 MET MITF MLH1 MPL MSH2 MSH6 MTOR MYC MYD88 NF1 NF2 NFKBIA NKX2-1 NOTCH1 NOTCH2 NPM1 NRAS NTRK3 NUTM1 PDGFRA PDGFRB PIK3CA PIK3CB PIK3R1 PTCH1 PTEN RAB35 RAF1 RARA RB1 RET RHEB RNF43 ROS1 RSPO2 RUNX1 SMAD2 SMAD4 SMARCA4 SMARCB1 SMO STK11 SYK TET2 TMPRSS2 TP53 TSC1 TSC2 VHL WT1 XPO1 ZNRF3

Column: 12014_2018_9180_MOESM2_ESM.xlsx-Manning_529_Kinases-23Jun2015_HGNC_Symbol
Genes (527): AAK1 ABL1 ABL2 ABR ACVR1 ACVR1B ACVR1C ACVR2A ACVR2B ACVRL1 ADCK1 ADCK2 ADCK5 AKT1 AKT2 AKT3 ALK ALPK1 ALPK2 ALPK3 AMHR2 ANKK1 ARAF ATM ATR AURKA AURKB AURKC AXL BAZ1A BAZ1B BCKDK BCR BLK BLVRA BMP2K BMPR1A BMPR1B BMPR2 BMX BRAF BRD2 BRD3 BRD4 BRDT BRSK1 BRSK2 BTK BUB1 BUB1B CAMK1 CAMK1D CAMK1G CAMK2A CAMK2B CAMK2D CAMK2G CAMK4 CAMKK1 CAMKK2 CAMKV CASK CDC42BPA CDC42BPB CDC42BPG CDC7 CDK1 CDK10 CDK11A CDK11B CDK12 CDK13 CDK14 CDK15 CDK16 CDK17 CDK18 CDK19 CDK2 CDK20 CDK3 CDK4 CDK5 CDK6 CDK7 CDK8 CDK9 CDKL1 CDKL2 CDKL3 CDKL4 CDKL5 CERT1 CHEK1 CHEK2 CHUK CILK1 CIT CLK1 CLK2 CLK3 CLK4 COQ8A COQ8B CSF1R CSK CSNK1A1 CSNK1A1L CSNK1D CSNK1E CSNK1G1 CSNK1G2 CSNK1G3 CSNK2A1 CSNK2A2 DAPK1 DAPK2 DAPK3 DCLK1 DCLK2 DCLK3 DDR1 DDR2 DMPK DSTYK DYRK1A DYRK1B DYRK2 DYRK3 DYRK4 EEF2K EGFR EIF2AK1 EIF2AK2 EIF2AK3 EIF2AK4 EPHA1 EPHA10 EPHA2 EPHA3 EPHA4 EPHA5 EPHA6 EPHA7 EPHA8 EPHB1 EPHB2 EPHB3 EPHB4 EPHB6 ERBB2 ERBB3 ERBB4 ERN1 ERN2 FAM20A FAM20B FAM20C FASTK FER FES FGFR1 FGFR2 FGFR3 FGFR4 FGR FJX1 FLT1 FLT3 FLT4 FRK FYN GAK GASK1A GASK1B GRK1 GRK2 GRK3 GRK4 GRK5 GRK6 GRK7 GSK3A GSK3B GTF2F1 GUCY2C GUCY2D GUCY2F HASPIN HCK HIPK1 HIPK2 HIPK3 HIPK4 HUNK IGF1R IKBKB IKBKE ILK INSR INSRR IRAK1 IRAK2 IRAK3 IRAK4 ITK JAK1 JAK2 JAK3 KALRN KDR KIT KSR1 KSR2 LATS1 LATS2 LCK LIMK1 LIMK2 LMTK1 LMTK2 LMTK3 LRRK1 LRRK2 LTK LYN MAK MAP2K1 MAP2K2 MAP2K3 MAP2K4 MAP2K5 MAP2K6 MAP2K7 MAP3K1 MAP3K10 MAP3K11 MAP3K12 MAP3K13 MAP3K14 MAP3K19 MAP3K2 MAP3K20 MAP3K21 MAP3K3 MAP3K4 MAP3K5 MAP3K6 MAP3K7 MAP3K8 MAP3K9 MAP4K1 MAP4K2 MAP4K3 MAP4K4 MAP4K5 MAPK1 MAPK10 MAPK11 MAPK12 MAPK13 MAPK14 MAPK15 MAPK3 MAPK4 MAPK6 MAPK7 MAPK8 MAPK9 MAPKAPK2 MAPKAPK3 MAPKAPK5 MARK1 MARK2 MARK3 MARK4 MAST1 MAST2 MAST3 MAST4 MASTL MATK MELK MERTK MET MINK1 MKNK1 MKNK2 MLKL MOK MOS MST1R MTOR MUSK MYLK MYLK2 MYLK3 MYLK4 MYO3A MYO3B NEK1 NEK10 NEK11 NEK2 NEK3 NEK4 NEK5 NEK6 NEK7 NEK8 NEK9 NIM1K NLK NPR1 NPR2 NRBP1 NRBP2 NRK NTRK1 NTRK2 NTRK3 NUAK1 NUAK2 OBSCN OXSR1 PAK1 PAK2 PAK3 PAK4 PAK5 PAK6 PAN3 PASK PBK PDGFRA PDGFRB PDIK1L PDK1 PDK2 PDK3 PDK4 PDPK1 PEAK1 PHKG1 PHKG2 PIK3R4 PIM1 PIM2 PIM3 PINK1 PKDCC PKMYT1 PKN1 PKN2 PKN3 PLK1 PLK2 PLK3 PLK4 PNCK POMK PRAG1 PRKAA1 PRKAA2 PRKACA PRKACB PRKACG PRKCA PRKCB PRKCD PRKCE PRKCG PRKCH PRKCI PRKCQ PRKCZ PRKD1 PRKD2 PRKD3 PRKDC PRKG1 PRKG2 PRKX PRP4K PSKH1 PSKH2 PTK2 PTK2B PTK6 PTK7 PXK RAF1 RET RIOK1 RIOK2 RIOK3 RIPK1 RIPK2 RIPK3 RIPK4 RNASEL ROCK1 ROCK2 ROR1 ROR2 ROS1 RPS6KA1 RPS6KA2 RPS6KA3 RPS6KA4 RPS6KA5 RPS6KA6 RPS6KB1 RPS6KB2 RPS6KC1 RPS6KL1 RSKR RYK SBK1 SBK2 SBK3 SCYL1 SCYL2 SCYL3 SGK1 SGK2 SGK3 SIK1 SIK2 SIK3 SLK SMG1 SNRK SPEG SRC SRMS SRPK1 SRPK2 SRPK3 STK10 STK11 STK16 STK17A STK17B STK24 STK25 STK26 STK3 STK31 STK32A STK32B STK32C STK33 STK35 STK36 STK38 STK38L STK39 STK4 STK40 STKLD1 STRADA STRADB STYK1 SYK TAF1 TAF1L TAOK1 TAOK2 TAOK3 TBCK TBK1 TEC TEK TESK1 TESK2 TEX14 TGFBR1 TGFBR2 TIE1 TLK1 TLK2 TNIK TNK1 TNK2 TNNI3K TP53RK TRIB1 TRIB2 TRIB3 TRIM24 TRIM28 TRIM33 TRIM66 TRIO TRPM6 TRPM7 TRRAP TSSK1B TSSK2 TSSK3 TSSK4 TSSK6 TTBK1 TTBK2 TTK TTN TXK TYK2 TYRO3 UHMK1 ULK1 ULK2 ULK3 ULK4 VRK1 VRK2 VRK3 WEE1 WEE2 WHR1 WNK1 WNK2 WNK3 WNK4 YES1 ZAP70
